Paper: PMC11456496
Source: Rummagene, which extracts columns of genes from supplementary tables. Genes are given as human symbols even where the study used another organism, and not in the table's order.

Column: fimmu-15-1401962.nxml-Table_3-Gene_protein
Genes (7): NR4A2 PARK7 PTPRN2 SLC17A6 SLC7A11 SNCA TMCC2
